Paper: PMC8964302
Gene lists read by software from the paper's tables and supplementary files (Rummagene). Names were converted to human gene symbols, whatever the organism studied; row order is not kept.

Column: Table_2.xlsx-Table_S2A-Table_S2A_Log2_fold_changes_of_genes_in_IFN-alpha_response_gene_pathway_for_infected_vs_mock_and_cells_low_parasite_reads_vs_mock
Caption: OAS1, EPSTI1, and HERC6, were downregulated in the infected cells ( Figure 4C and **Table S2A**)  Click here for additional data file
Genes (93): ADAR, B2M, BATF2, BST2, C1S, CASP1, CASP8, CD47, CD74, CMPK2, CMTR1, CNP, CSF1, CXCL10, CXCL11, DDX60, DHX58, EIF2AK2, ELF1, EPSTI1, GBP2, GBP4, GMPR, HELZ2, HERC6, IFI27, IFI35, IFI44, IFI44L, IFIH1, IFIT2, IFIT3, IFITM1, IFITM2, IFITM3, IL15, IL4R, IL7, IRF1, IRF2, IRF7, IRF9, ISG15, ISG20, LAMP3, LAP3, LGALS3BP, LPAR6, LY6E, MOV10, MVB12A, MX1, NCOA7, NMI, NUB1, OAS1, OASL, OGFR, PARP12, PARP14, PARP9, PLSCR1, PNPT1, PROCR, PSMA3, PSMB8, PSMB9, PSME1, PSME2, RIPK2, RSAD2, RTP4, SAMD9, SAMD9L, SELL, SLC25A28, SP110, STAT2, TAP1, TDRD7, TENT5A, TMEM140, TRAFD1, TRIM14, TRIM21, TRIM25, TRIM26, TRIM5, TXNIP, UBA7, UBE2L6, USP18, WARS1

Column: Table_2.xlsx-Table_S2B-Table_S2B_Log2_fold_changes_of_genes_in_E2F_target_pathway_for_BAG1_HR-IvB_vs_cells_low_parasite_reads_and_BAG1_A_F_vs_cells_low_parasite_reads
Caption: OAS1, EPSTI1, and HERC6, were downregulated in the infected cells ( Figure 4C and **Table S2A**)  Click here for additional data file
Genes (200): AK2, ANP32E, ASF1A, ASF1B, ATAD2, AURKA, AURKB, BARD1, BIRC5, BRCA1, BRCA2, BRMS1L, BUB1B, CBX5, CCNB2, CCNE1, CCP110, CDC20, CDC25A, CDC25B, CDCA3, CDCA8, CDK1, CDK4, CDKN1A, CDKN1B, CDKN2A, CDKN2C, CDKN3, CENPE, CENPM, CHEK1, CHEK2, CIT, CKS1B, CKS2, CNOT9, CSE1L, CTCF, CTPS1, DCK, DCLRE1B, DCTPP1, DDX39A, DEK, DEPDC1, DIAPH3, DLGAP5, DNMT1, DONSON, DSCC1, DUT, E2F8, EED, EIF2S1, ESPL1, EXOSC8, EZH2, FASTKD4, GINS1, GINS3, GINS4, GSPT1, H2AX, H2AZ1, HELLS, HMGA1, HMGB2, HMGB3, HMMR, HNRNPD, HUS1, ILF3, ING3, IPO7, JPT1, KIF18B, KIF22, KIF2C, KIF4A, KPNA2, LBR, LIG1, LMNB1, LUC7L3, LYAR, MAD2L1, MCM2, MCM3, MCM4, MCM5, MCM6, MCM7, MELK, MKI67, MLH1, MMS22L, MRE11, MSH2, MTHFD2, MXD3, MYBL2, MYC, NAA38, NAP1L1, NASP, NBN, NCAPD2, NME1, NOLC1, NOP56, NUDT21, NUP107, NUP153, NUP205, ORC2, ORC6, PA2G4, PAICS, PAN2, PCNA, PDS5B, PHF5A, PLK1, PLK4, PMS2, PNN, POLA2, POLD1, POLD2, POLD3, POLE, POLE4, POP7, PPM1D, PPP1R8, PRDX4, PRIM2, PRKDC, PRPS1, PSIP1, PSMC3IP, PTTG1, RACGAP1, RAD1, RAD21, RAD50, RAD51AP1, RAD51C, RAN, RANBP1, RBBP7, RFC1, RFC2, RFC3, RNASEH2A, RPA1, RPA2, RPA3, RRM2, SHMT1, SLBP, SMC1A, SMC3, SMC4, SMC6, SNRPB, SPAG5, SPC24, SPC25, SRSF1, SRSF2, SSRP1, STAG1, STMN1, SUV39H1, SYNCRIP, TACC3, TCF19, TFRC, TIMELESS, TIPIN, TK1, TMPO, TOP2A, TP53, TRA2B, TRIP13, TUBB, TUBG1, UBE2S, UBE2T, UBR7, UNG, USP1, WDR90, WEE1, XPO1, XRCC6, ZW10

Column: DataSheet_1.xlsx-Sheet3-Sheet_3_log2_fold_change_and_p-value_genes_in_each_subset_compared_to_cells_with_low_parasite_mapped_reads_in_TNFA_SIGNALING_VIA_NFKB_pathway
Caption: the NF-κB signaling pathways, inflammatory response, and IFN-γ response pathways ( Figure 5B and **Data Set S1 Sheets 3–5**)  Click here for additional data file
Genes (192): ABCA1, ACKR3, AREG, ATF3, ATP2B1, B4GALT1, B4GALT5, BCL2A1, BCL3, BCL6, BHLHE40, BIRC2, BIRC3, BMP2, BTG1, BTG2, BTG3, CCL2, CCL20, CCL5, CCN1, CCND1, CCNL1, CD44, CD83, CDKN1A, CEBPB, CEBPD, CFLAR, CLCF1, CSF1, CSF2, CXCL1, CXCL10, CXCL11, CXCL2, CXCL3, CXCL6, DENND5A, DNAJB4, DRAM1, DUSP1, DUSP2, DUSP4, DUSP5, EDN1, EFNA1, EGR1, EGR2, EGR3, EHD1, EIF1, ETS2, F2RL1, F3, FJX1, FOS, FOSB, FOSL1, FOSL2, FUT4, G0S2, GADD45A, GADD45B, GCH1, GEM, GFPT2, HBEGF, HES1, ICAM1, ICOSLG, ID2, IER2, IER3, IER5, IFIH1, IFIT2, IFNGR2, IL15RA, IL18, IL1A, IL1B, IL23A, IL6, IL6ST, IL7R, INHBA, IRF1, IRS2, JAG1, JUN, JUNB, KDM6B, KLF10, KLF2, KLF4, KLF6, KLF9, KYNU, LAMB3, LDLR, LIF, LITAF, MAFF, MAP2K3, MAP3K8, MARCKS, MCL1, MSC, MXD1, MYC, NAMPT, NFAT5, NFE2L2, NFIL3, NFKB1, NFKB2, NFKBIA, NFKBIE, NINJ1, NR4A1, NR4A2, NR4A3, OLR1, PANX1, PDE4B, PDLIM5, PER1, PFKFB3, PHLDA1, PHLDA2, PLAU, PLAUR, PLEK, PLK2, PLPP3, PMEPA1, PNRC1, PPP1R15A, PTGER4, PTGS2, PTPRE, PTX3, RCAN1, REL, RELA, RELB, RHOB, RIGI, RIPK2, RNF19B, SAT1, SDC4, SERPINB2, SERPINB8, SERPINE1, SGK1, SLC16A6, SLC2A3, SLC2A6, SMAD3, SNN, SOCS3, SOD2, SPHK1, SPSB1, SQSTM1, STAT5A, TANK, TAP1, TGIF1, TIPARP, TLR2, TNC, TNFAIP2, TNFAIP3, TNFAIP6, TNFAIP8, TNFRSF9, TNFSF9, TNIP1, TNIP2, TRAF1, TRIB1, TRIP10, TSC22D1, TUBB2A, VEGFA, YRDC, ZBTB10, ZC3H12A, ZFP36

Column: DataSheet_1.xlsx-Sheet4-Sheet_4_log2_fold_change_and_p-value_of_genes_in_each_subset_compared_to_cells_with_low_parasite_mapped_reads_in_INFLAMMATORY_RESPONSE
Caption: the NF-κB signaling pathways, inflammatory response, and IFN-γ response pathways ( Figure 5B and **Data Set S1 Sheets 3–5**)  Click here for additional data file
Genes (157): ABCA1, ABI1, ACVR1B, ACVR2A, ADGRE1, ADM, ADORA2B, ADRM1, AHR, ATP2A2, ATP2B1, ATP2C1, AXL, BDKRB1, BEST1, BST2, BTG2, C3AR1, C5AR1, CALCRL, CCL2, CCL20, CCL5, CCL7, CD14, CD40, CD55, CD70, CD82, CDKN1A, CHST2, CMKLR1, CSF1, CSF3, CX3CL1, CXCL10, CXCL11, CXCL6, CXCL8, CXCL9, DCBLD2, EBI3, EDN1, EIF2AK2, EMP3, EREG, F3, FZD5, GABBR1, GCH1, GNA15, GNAI3, GPC3, GPR132, HAS2, HBEGF, HIF1A, HRH1, ICAM1, ICAM4, ICOSLG, IFITM1, IFNAR1, IFNGR2, IL15, IL15RA, IL18, IL18R1, IL1A, IL1B, IL1R1, IL2RB, IL4R, IL6, IL7R, INHBA, IRAK2, IRF1, IRF7, ITGA5, ITGB3, ITGB8, KCNA3, KCNJ2, KCNMB2, KIF1B, KLF6, LAMP3, LDLR, LIF, LPAR1, LY6E, LYN, MET, MMP14, MSR1, MXD1, MYC, NAMPT, NDP, NFKB1, NFKBIA, NMI, NOD2, OLR1, OSMR, P2RX4, P2RX7, PCDH7, PDE4B, PDPN, PLAUR, PSEN1, PTAFR, PTGER2, PTGER4, PTGIR, PTPRE, PVR, RAF1, RASGRP1, RELA, RGS16, RHOG, RIPK2, RNF144B, RTP4, SCARF1, SCN1B, SELENOS, SELL, SEMA4D, SERPINE1, SGMS2, SLC11A2, SLC1A2, SLC31A1, SLC31A2, SLC4A4, SLC7A1, SLC7A2, SPHK1, SRI, STAB1, TACR1, TAPBP, TIMP1, TLR1, TLR2, TLR3, TNFAIP6, TNFRSF1B, TNFRSF9, TNFSF10, TNFSF15, TNFSF9, TPBG

Column: DataSheet_1.xlsx-Sheet5-Sheet_5_log2_fold_change_and_p-value_of_genes_in_each_subset_compared_to_cells_with_low_parasite_mapped_reads_in_INTERFERON_GAMMA_RESPONSE
Caption: the NF-κB signaling pathways, inflammatory response, and IFN-γ response pathways ( Figure 5B and **Data Set S1 Sheets 3–5**)  Click here for additional data file
Genes (174): ADAR, APOL6, ARID5B, ARL4A, AUTS2, B2M, BANK1, BATF2, BPGM, BST2, BTG1, C1R, C1S, CASP1, CASP3, CASP4, CASP7, CASP8, CCL2, CCL5, CCL7, CD274, CD38, CD40, CD74, CDKN1A, CFB, CFH, CIITA, CMKLR1, CMPK2, CMTR1, CXCL10, CXCL11, CXCL9, DDX60, DHX58, EIF2AK2, EIF4E3, EPSTI1, FAS, FGL2, GBP4, GBP6, GCH1, HELZ2, HERC6, HIF1A, ICAM1, IDO1, IFI27, IFI35, IFI44, IFI44L, IFIH1, IFIT1, IFIT2, IFIT3, IFITM2, IFITM3, IFNAR2, IL15, IL15RA, IL18BP, IL2RB, IL4R, IL6, IL7, IRF1, IRF2, IRF4, IRF5, IRF7, IRF9, ISG15, ISG20, ISOC1, ITGB7, JAK2, LAP3, LATS2, LGALS3BP, LY6E, LYSMD2, MT2A, MTHFD2, MVP, MX1, MX2, MYD88, NAMPT, NCOA3, NFKB1, NFKBIA, NLRC5, NMI, NOD1, NUP93, OAS2, OAS3, OASL, OGFR, PARP12, PARP14, PDE4B, PELI1, PFKP, PIM1, PLA2G4A, PLSCR1, PML, PNP, PNPT1, PSMA2, PSMA3, PSMB10, PSMB2, PSMB8, PSMB9, PSME1, PSME2, PTGS2, PTPN1, PTPN2, RAPGEF6, RBCK1, RIGI, RIPK1, RIPK2, RNF213, RNF31, RSAD2, RTP4, SAMD9L, SAMHD1, SECTM1, SERPING1, SLC25A28, SOCS1, SOCS3, SOD2, SP110, SPPL2A, SRI, SSPN, ST3GAL5, ST8SIA4, STAT1, STAT2, STAT3, STAT4, TAP1, TAPBP, TDRD7, TNFAIP2, TNFAIP3, TNFAIP6, TNFSF10, TOR1B, TRAFD1, TRIM14, TRIM21, TRIM25, TRIM26, TXNIP, UBE2L6, UPP1, USP18, VAMP5, VAMP8, VCAM1, WARS1, XAF1, ZNFX1
